Paper: PMC11199056
Gene lists read by software from the paper's tables and supplementary files (Rummagene). Names were converted to human gene symbols, whatever the organism studied; row order is not kept.

Column: CTM2-14-e1671-s008.xlsx-Sheet1-genename
Genes (123): GNLY, ELANE, PIK3R1, BLVRB, RPL38, FCGR3A, SOCS3, NOSIP, HBM, GADD45B, TNFAIP3, TTN, PLEK, HSPA5, SELL, DUSP1, S100A4, RPS27, RORA, GZMK, SOX4, JUNB, ALAS2, RPS29, NKG7, RPS26, SLC25A37, KLF2, IL7R, RIPOR2, HMBS, RPS4Y1, HLA-DRB1, ZNF331, LITAF, HBA2, FKBP5, IRF1, GBP5, NR4A2, S100A9, GYPC, CAMP, CA2, H1-4, IL2RG, CXCR4, HBG1, PNRC1, H1-3, NCR3, FGFBP2, H1-2, HBB, HBA1, HBG2, CMC1, GZMB, KLF3, HEMGN, SYNE2, ZBTB16, ZFP36L2, DDIT4, TXNIP, MAF, DDX3Y, H3-3B, SPOCK2, GZMH, RPS4X, BTG2, STAT1, AHSP, DNAJB1, CDKN1B, ANXA1, MT-ND5, IL10RA, LTF, CCL4, DUSP2, CD48, KLRG1, LYAR, CCL4L2, AZU1, HBD, LTB, PARP8, SOCS1, YME1L1, MPO, HSP90AB1, S100A12, PRTN3, HLA-DRB5, DYNLL1, S100A8, PHACTR2, ZFP36, NUCLEOLIN, PRDX2, MYBL1, PRDM1, SLC4A1, MT-ND3, PTPRC, USP9Y, LYZ, PDIA3, AQP3, DEFA4, KLRB1, JUN, DDX3X, UBC, HLA-DRA, TUBA1B, NFKBIA, MT-CYB, CA1, DEFA3

Column: CTM2-14-e1671-s006.xlsx-Sheet1-gene
Genes (229): RPS28, NUCLEOLIN, CD7, CXCR4, TLE1, CTSW, LYAR, CAPN2, CALR, TMA7, MSN, JAK1, TUBA4A, CXCR6, HBD, CAMP, CHST2, TMEM273, HBM, XCL2, IKZF1, MYBL1, PLEK, ZNF683, ETS1, CXXC5, VIM, HLA-B, CX3CR1, RHOC, HLA-DRB1, CMC1, PLAC8, GSTP1, LITAF, AZU1, RPL27A, IL2RB, GZMH, RPS27, SRGN, DEFA4, DDIT4, POLR2J3, PFN1, UBB, PPP2R5C, ARHGAP10, AHSP, IFITM1, AKR1C3, RPL39, ARL6IP5, AHNAK, MPO, LGALS1, KIF2A, KLRC3, PRDM1, CA1, DUSP2, S100A6, MYOM2, NFKBIA, RIOK3, AKNA, EMP3, CCL5, PRTN3, S100A12, H4C3, COL6A2, HSP90AB1, DEFA3, ZBTB16, PSME2, MNDA, PTGDS, HSPA5, TAMALIN, RPL23A, RPL23, EFHD2, RPL27, DOK2, RGS9, CD69, PTPRC, GBP5, LTF, HBG1, CD320, IL2RG, ANXA5, S100A8, RPL38, BIN1, RPS29, PTMS, SH3BGRL3, RPS21, RPS25, KLF2, CCL4, ITGB1, CD52, KLRD1, DDX3X, FLNA, STAT1, XCL1, CLIC3, ABHD17A, RPS4Y1, H1-2, TMIGD2, IFITM3, CCL3, CD38, RPLP2, RPS17, DUSP1, LCP1, FKBP5, SLC25A37, SLC4A1, CD3D, RPL36A, AREG, ZBTB1, DHRS3, SPON2, LIME1, YPEL1, PSME1, HBA1, IGFBP7, PDIA3, CD3E, TGFBR3, PRSS23, CDV3, GZMB, RIPOR2, CRYBG1, VCL, LCN2, SPRY2, FOSB, TLN1, IRF1, ENC1, MT-ND3, CTSG, FOS, MAPK1, KLRG1, ELANE, HSPA8, EIF3G, NCOR2, H1-4, KLRB1, GYPC, LCK, SYNGR1, MTPN, HBA2, ZFP36, GNPTAB, USP9Y, BTG1, TSC22D3, FCER1G, ITGB7, SOCS1, CEP78, GBP4, HBB, H1-3, ANXA1, MT-ND4L, ZFP36L2, KLRC2, PRF1, RPL37, CEBPD, ALAS2, DDX3Y, HBG2, SYTL3, CA2, CLEC2D, BLVRB, CAST, GZMM, KLF3, CLEC2B, RPL31, RPL41, S100A9, GNLY, RPL34, GFOD1, PRDX2, CD160, IPCEF1, CD3G, CALM1, ZEB2, RETN, FAM177A1, GPATCH8, RGS1, GLS, RPL37A, SYNE2, PIK3IP1, SEPTIN7, TUBA1B, PATL2, SLA, LYZ, HSP90AA1, MT-ND5, IL32, RNF19A, S100A4, GZMK

Column: CTM2-14-e1671-s004.xlsx-Sheet1-genename
Genes (114): UROD, MYL4, RPS28, KLF3, S100A4, S100A9, GLRX, S100A12, PRDX2, GYPC, RPL36A, HBG1, CAMP, SLC25A37, BLVRB, BSG, TUBB2A, PPP1R15A, PRTN3, MPO, RPS23, SUB1, EPB42, TMSB10, CMAS, LTB, RPL38, MT-CO3, BNIP3L, MKI67, IFI27, TOP1, HNRNPA1, HBD, LDHB, RPS4Y1, IL32, RPL5, LCN2, SRGN, ALAS2, HMBS, HBG2, MNDA, HES6, RPL34, RETN, CCL5, H1-3, DEFA3, EEF1A1, ISG15, UBB, RPL39, AHSP, HBM, PRG2, AZU1, UBE2H, HMGN1, RSAD2, H1-5, SLC4A1, TERF2IP, RPS10, ELANE, CD52, PIM1, GFUS, HK1, NKG7, BPGM, RPL9, HBB, H1-4, AKAP19, LTF, KLF2, TMSB4X, HLA-B, TRIM58, DEFA4, MT-ND3, RPL31, NCOA4, RPS27, B2M, RPL37A, CD74, MT-ND4, ZFP36L2, JUNB, RPS21, S100A8, LYZ, H1-2, EIF1AY, RPL17, SNCA, MIF, ARL4A, RPL23A, TYROBP, HLA-E, NPM1, IFIT1B, RPL37, H2AC20, EIF2AK1, BTF3, GNLY, LRRC75A, CPEB4, RPS29

Column: CTM2-14-e1671-s005.xlsx-Sheet1-gene
Genes (112): BHLHE40, RAC1, LYZ, FTH1, H1-4, BTG1, RPL34, SMC4, RPS18, LCN2, RPL39, TPSB2, SAT1, BIRC3, HOPX, ELANE, HBB, CCDC85B, CD69, RPL35, TSC22D3, CCT6A, CD63, CRHBP, IFITM2, RPL37, S100A9, SH3GLB1, RPS21, AZU1, PRG2, RPL36A, NAMPT, EMP3, ITGA4, MXD1, RPS19, CMA1, CPA3, HPGD, FOS, PRTN3, GATA2, H3-3B, PPP1R14B, IER3, SLC4A1, HBD, MAF, KLF5, DEFA3, CDK6, RPL38, BTG2, CA1, GADD45B, IER2, TUBA1B, C1orf162, IRF1, PRDX2, RAN, S100A8, GYPC, IGLL1, TPSAB1, CFD, CLC, CYLD, CAMP, RPL23A, HLA-DPB1, RPS29, ARID1B, S100A6, HBM, JUN, MS4A3, SLC45A3, AVP, CSF2RB, RFLNB, AKAP12, JUNB, ZFP36L2, BLVRB, LTF, MIF, MS4A2, CD164, MPO, HBG1, CD74, ALOX5AP, IL3RA, AHSP, NFKBIA, SPINK2, TUFM, S100A12, ATP10D, EIF3L, HBG2, SSB, VWA5A, FCER1G, DUSP1, HBA2, KLF6, RPS4Y1, HBA1, RPS27
